Paper: PMC9939445
Gene lists read by software from the paper's tables and supplementary files (Rummagene). Names were converted to human gene symbols, whatever the organism studied; row order is not kept.

Column: fimmu-14-1101366.nxml--Marker
Caption: antibody panels; panel 1: CD3-PcP, CD4-APC H7, CD8-PE, CD14/CD19-V500, IFN-γ-BV421, IL-5/IL-13-APC, IL-17A-FITC (Details see **Table 1**)  Antibody clones and fluorochromesIL-17ACD8CD3IL-5IL-13IFN-γCD4CD14CD19IL17A033-782IL22IL4TRKF5IL13
Genes (9): IL22 IL5 CD4 CD14 CD8A IL17A IL13 CD19 IL4
